Source: Rummagene, which extracts columns of genes from supplementary tables. Genes are given as human symbols even where the study used another organism, and not in the table's order.

Genes (159): UBB, PSMD6, ENO2, STAT5A, ATG3, VARS1, PKM, BCL2L1, IRF2, LAPTM4A, UQCR10, ENO1, DGAT1, MLH1, PSMC4, NAGPA, HK1, NDUFC2, NDUFB8, RFC1, DDB1, LAMP2, GUSB, XPC, HSPA8, RPA1, GLB1, RXRA, TLR8, PGM1, CXCR5, AKR1A1, FUCA1, ATP5F1A, PRDX6, CASP2, ATP6V0C, ULK1, LDHAL6A, SDHA, TLR6, NFKB2, SETD2, NDUFA7, PSMB4, CD164, ATP6V1H, ADH4, TLR1, RAB24, DNAJB1, HMGCR, SURF1, ACAA1, LAMP1, ATG10, HEXB, LAPTM5, PSMA1, PSMA5, SOD2, PARP1, SLC25A6, PSMB5, NADSYN1, PFKP, STAT2, IL10, NFKB1, ALDH9A1, GABARAPL2, CASP1, GLA, IKBKB, TCIRG1, PHKA2, IL1R1, GDI1, ADIPOQ, BNIP3L, RAB7A, ATP5IF1, PGAM4, PSMB7, BCL2L13, NDUFAB1, CCL4, MCL1, AKT1, CD4, CXCR4, CTSK, PSMC3, RARS1, BECN1, OAT, SETDB1, ERCC5, VTI1B, STAT1, TNFSF10, UBE2D1, NDUFA9, PSMD2, ACLY, KMT5B, PECAM1, TXNRD1, IGF2R, IARS1, PSMD1, UQCRH, GCLM, CTSO, EPRS1, RIPK1, CCL5, ERCC3, GABARAPL1, BIRC3, MTOR, SLC11A1, BOK, PSMB10, PLIN2, GNPTG, PARP3, LGMN, AP3M2, PSMB3, PSAP, TPP1, PSMB8, UQCRC2, KMT2E, NOD2, GCLC, DOT1L, PSMC2, IDH3B, NAMPT, ATF6, ADIPOR2, IKBKG, IDS, PSMC6, B3GAT1, ACSS2, SLC2A11, TNFRSF1A, SLC39A8, SQSTM1, LEP, LDLR, CTSW, PARP4, PSMC1, ADPGK, PSMB9
Column: 41598_2020_62498_MOESM1_ESM.docx-0-NCBI_Symbol
Caption: Tukey post-hoc test with multiple test correction FDR (data presented in supplementary materials, Table **S1**)  Table S1

Paper: PMC7101413
